Paper: PMC6004067
Source: Rummagene, which extracts columns of genes from supplementary tables. Genes are given as human symbols even where the study used another organism, and not in the table's order.

Column: supp_gad.314245.118_Supplemental_Table_S4.xlsx-Sheet2-Unnamed_0; supp_gad.314245.118_Supplemental_Table_S4.xlsx-Sheet3-Supplemental_Table_4_data_sources_used_for_the_analysis_shown_in_Fig_1_and_Supplemental_Fig_1
Caption: Supplemental Material
Genes (9): BDP1 BRF2 GTF2B NSMF SNAPC4 SNAPC5 TAF1 TAF7 TBP
